Source: Rummagene, which extracts columns of genes from supplementary tables. Genes are given as human symbols even where the study used another organism, and not in the table's order.

Genes (6): GP5 GP9 GP2 GP6 CD36 GTPBP1
Column: 43058_2020_Article_106.nxml--ID
Caption: prescribing level, gender, years of experience as GP, practice type and geographical location (Table **1**)  Characteristics of the interviewed GPs (n = 10)GP1GP2GP3GP4GP5GP6GP7GP8GP9GP10

Paper: PMC7792001
